Paper: PMC8744258
Gene lists read by software from the paper's tables and supplementary files (Rummagene). Names were converted to human gene symbols, whatever the organism studied; row order is not kept.

Column: 13287_2021_2680_MOESM1_ESM.docx-0-Gene_product
Caption: Darmstadt, Germany. For the thermal cycle reactions, the cDNA template was amplified (QuantStudio TM **1**)  Additional file 1: Table S1. Primer pairs and experimental conditions for RT-PCR
Genes (9): AFP, ALB, CPS1, CYP1A2, CYP2B6, CYP3A4, OTC, SLCO1B1, SLCO1B3
